Source: Rummagene, which extracts columns of genes from supplementary tables. Genes are given as human symbols even where the study used another organism, and not in the table's order.

Genes (473): ABHD2, ABHD4, ABL1, ACP1, ACTB, ACTG1, ADAMTSL1, ADCY10, AFAP1L1, AFP, AKT1, AKT2, AKT3, ANGPTL2, ANGPTL4, ANKRD13C, ANXA2, ANXA5, APOBEC3G, AR, ARHGDIA, ARHGDIB, ARHGEF7, ATF2, ATF4, BAD, BAG1, BAG4, BAK1, BAX, BCAR1, BCL2, BCL2L1, BCL2L11, BCL2L15, BCL2L2, BDNF, BID, BIN1, BIRC3, BIRC5, BMF, BMP6, BNIP3, BNIP3L, BRAF, BRCA1, BRCA2, BRMS1, BSG, BST2, BUB1, BUB3, C5AR1, CALR, CASP10, CASP2, CASP3, CASP6, CASP8, CASP9, CAV1, CBL, CCAR2, CCDC178, CCDC80, CCN1, CCN2, CCN6, CCND1, CCR7, CD151, CD24, CD36, CD44, CD63, CDC25C, CDC42, CDCP1, CDH1, CDH2, CDH3, CDK1, CDK11A, CDK11B, CDK2, CDKN1A, CDKN1B, CDKN2A, CDKN3, CDX2, CEACAM1, CEACAM3, CEACAM4, CEACAM5, CEACAM6, CEACAM8, CEBPB, CEMIP, CENPF, CFLAR, CHEK2, CLDN1, CLDN18, CLIC4, CLU, COL13A1, COL4A2, CPEB2, CPT1A, CRABP2, CRIPTO, CRYAB, CRYBA1, CSK, CSNK2A1, CSPG4, CTBP1, CTNNA1, CTNNB1, CTNND1, CTTN, CXCL12, CXCL14, CXCL8, CXCR4, CYCS, DAP3, DAPK1, DAPK2, DLG1, DNMT1, DOCK1, DOK2, DYNLL2, E2F1, EDA2R, EDAR, EDIL3, EEF1A1, EEF2K, EFHD2, EGF, EGFR, EHMT2, EIF2AK3, ELANE, ELAVL1, ELK1, ENDOG, EPHA2, EPHB6, ERBB2, ETV4, EZH2, EZR, F10, F3, FADD, FAS, FASLG, FASN, FBLIM1, FER, FGF2, FN1, FOXA1, FOXC2, FOXO3, FYN, GDF2, GKN1, GLI2, GLO1, GLUD1, GNE, GRHL2, GSK3B, GSTP1, HAVCR2, HGF, HIF1A, HK2, HMCN1, HMGA1, HMOX1, HOXA10, HRAS, HRC, HSP90B1, HSPA1A, HSPB1, HTRA1, HTRA2, HTRA3, ID2, IFI27, IGF1, IGF1R, IKBKG, IKZF3, IL17A, IL1RAP, IL6, ILK, INHBB, INSR, IQGAP1, IRF6, IRX1, ITGA2, ITGA3, ITGA4, ITGA5, ITGA6, ITGA8, ITGAV, ITGB1, ITGB3, ITGB4, ITGB5, ITPRIP, JUP, KDM3A, KDR, KIF18A, KL, KLF12, KRAS, KRT14, LAMA3, LAMB3, LAMC2, LATS1, LATS2, LCK, LDHA, LGALS1, LGALS3, LGALS8, LMO3, LPAR1, LRP1, LTB4R2, LTF, MAD2L1, MAOA, MAP2K1, MAP2K2, MAP3K1, MAP3K7, MAPK1, MAPK11, MAPK3, MAPK8, MAVS, MCL1, MDM2, MEGF11, MERTK, MET, MGAT5, MMP11, MMP13, MMP2, MMP3, MMP9, MNX1, MSLN, MTA1, MTDH, MTOR, MUC1, MUC4, MYBBP1A, MYC, MYH9, MYO5A, NAT1, NDRG1, NFE2L2, NGF, NKX2-1, NOS2, NOTCH1, NOTCH3, NOX4, NQO1, NRAS, NTF3, NTRK1, NTRK2, NTRK3, OCLN, OGT, OLFM3, ONECUT1, PAK1, PAK2, PAK3, PAK4, PARP1, PBK, PCNA, PDCD4, PDCD6IP, PDGFB, PDGFRB, PDK4, PDPK1, PHLDA2, PIK3C2B, PIK3CA, PIK3CB, PIK3CG, PIK3R1, PIK3R2, PIK3R3, PIN1, PIP5K1C, PITPNC1, PLAT, PLAU, PLAUR, PLG, PLK1, PPARG, PPP1R13B, PPP2CA, PPP2R1A, PPP2R2A, PPP2R2D, PPP2R5A, PRDM1, PRDX1, PRDX4, PRKACA, PRKCA, PRKCI, PRKCQ, PRKD1, PRP4K, PTEN, PTGS2, PTHLH, PTK2, PTK2B, PTK6, PTPN1, PTPN11, PTRH2, PXN, PYCARD, QSOX1, RAC1, RAC3, RACK1, RAD9A, RAF1, RANBP9, RB1, RBFOX2, RBL2, RELA, RHOA, RHOB, RHOC, RHOG, RHOQ, RIPK1, ROCK1, ROR1, RPS6KA3, RPS6KB1, S100A11, S100A4, S100A7, SATB1, SBSN, SCRIB, SDCBP, SEMA7A, SERPINA1, SERPINB1, SERPINB5, SERPINE1, SESN1, SESN2, SESN3, SETD2, SFN, SFRP1, SH3GLB1, SHC1, SIK1, SIK2, SIRPA, SIRT1, SIRT3, SIRT6, SKI, SKP2, SLC2A1, SLC2A2, SLC39A6, SLCO1B3, SLPI, SMAD4, SMAD7, SMARCE1, SNAI1, SNAI2, SNCG, SOD2, SP1, SPHK1, SPIB, SPINK1, SPP1, SPTA1, SRC, SRPX2, SRSF3, STAT3, STK11, STK38, TAGLN, TCF7L2, TFDP1, TGFB1, THBS1, THY1, TIAM1, TIMP1, TJP1, TLE1, TLE5, TLN1, TLR3, TNC, TNFRSF10B, TNFRSF12A, TNFRSF1A, TNFSF10, TP53, TP63, TP73, TPM1, TPP2, TRAF2, TRIM31, TSC2, TSG101, TUBB3, TWIST1, UBE2C, UCHL1, USP11, USP9X, VEGFA, VPS37A, VTN, XAF1, XIAP, XRCC5, YAP1, YWHAZ, ZBTB7A, ZEB1, ZEB2, ZG16B, ZNF304, ZNF32
Column: Table_2.docx-0-ID
Caption: Click here for additional data file

Genes (233): ABHD4, ADAMTSL1, ADCY10, AFAP1L1, AFP, ANGPTL2, ANGPTL4, ANXA2, APOBEC3G, ARHGDIB, ARHGEF7, ATF4, BAG1, BAG4, BAX, BCL2, BCL2L15, BDNF, BID, BIRC3, BIRC5, BMF, BMP6, BNIP3, BNIP3L, BRCA1, BRCA2, BST2, BUB1, C5AR1, CASP8, CASP9, CAV1, CCDC178, CCN2, CCN6, CCND1, CCR7, CD151, CD36, CD44, CD63, CDC25C, CDH1, CDH2, CDH3, CDK1, CDK11A, CDKN1A, CDKN2A, CDKN3, CEACAM1, CEACAM3, CEACAM4, CEACAM8, CEBPB, CENPF, CHEK2, CLDN18, CLU, COL13A1, COL4A2, CPEB2, CPT1A, CRIPTO, CRYAB, CRYBA1, CSK, CSPG4, CXCL12, CXCR4, CYCS, DOCK1, DOK2, DYNLL2, E2F1, EDA2R, EDAR, EDIL3, EEF2K, EFHD2, EGF, EGFR, ENDOG, ERBB2, ETV4, EZH2, F3, FAS, FASLG, FN1, FOXC2, FYN, GLI2, GRHL2, HAVCR2, HIF1A, HK2, HMCN1, HMOX1, HRAS, HRC, HSPB1, HTRA1, HTRA3, IFI27, IKZF3, IL1RAP, ILK, INHBB, INSR, IRF6, IRX1, ITGA2, ITGA3, ITGA4, ITGA5, ITGB3, ITGB4, ITPRIP, JUP, KDM3A, KDR, KIF18A, KL, KRT14, LAMA3, LAMC2, LCK, LDHA, LGALS1, LGALS3, LMO3, LPAR1, LRP1, LTB4R2, LTF, MAD2L1, MAOA, MAPK11, MDM2, MEGF11, MET, MGAT5, MMP11, MMP13, MMP9, MNX1, MTA1, MTOR, MUC1, MYC, NDRG1, NGF, NOS2, NOTCH1, NOTCH3, NOX4, NTRK1, NTRK2, NTRK3, OCLN, OLFM3, PBK, PDCD6IP, PDGFRB, PIK3CG, PIK3R2, PITPNC1, PLAT, PLAU, PLAUR, PLG, PLK1, PRDM1, PRDX4, PRKCA, PRKCI, PRKCQ, PRKD1, PTGS2, PTHLH, PTK6, PTRH2, PYCARD, QSOX1, RAC3, RACK1, RAD9A, RAF1, RHOB, RHOG, SERPINA1, SERPINB1, SERPINE1, SETD2, SFRP1, SHC1, SIRPA, SKI, SKP2, SLC2A1, SLPI, SNAI1, SNCG, SOD2, SPHK1, SPIB, SPINK1, SPTA1, TGFB1, TIMP1, TLR3, TNC, TNFRSF10B, TNFRSF12A, TNFRSF1A, TNFSF10, TP63, TP73, TPM1, TRAF2, TRIM31, TUBB3, TWIST1, UBE2C, UCHL1, USP11, VEGFA, XAF1, ZEB1, ZEB2, ZG16B
Column: Table_3.docx-0-gene
Caption: Click here for additional data file

Paper: PMC10288194
